Gene lists read by software from the paper's tables and supplementary files (Rummagene). Names were converted to human gene symbols, whatever the organism studied; row order is not kept.

Genes (16): NBN, ASXL1, PKHD1, MECOM, PKD1L2, NF2, TNFAIP3, SYNE1, TNK2, CACNA1E, DNAH9, TAF1L, FAAP100, BOD1L1, TP53, ADAMTS20
Column: medicina-62-00123.nxml-Table_4-Gene

Genes (15): ARID1A, KRAS, GNAS, ATM, PIK3CA, ADAMTS20, NF1, TP53, MSH2, SMAD4, ERBB2, KMT2D, PTEN, STK11, FAT1
Column: medicina-62-00123.nxml-Table_2-Gene

Genes (7): EIF4A2, MYC, PRKCI, ERBB2, SOX2, CDK12, ATM
Column: medicina-62-00123.nxml-Table_3-Gene

Paper: PMC12842960
